Paper: PMC11321302
Gene lists read by software from the paper's tables and supplementary files (Rummagene). Names were converted to human gene symbols, whatever the organism studied; row order is not kept.

Column: BLOODA_ADV-2022-008144-mmc2.xlsx-Sheet1-Unnamed_3
Genes (1021): TIMM8A, TRIM69, GIPR, GEMIN2, LUC7L3, CRBN, TIA1, KRIT1, SPATA6, NUDC, CELSR1, EIF2S3, PPAN-P2RY11, HNRNPF, ERCC3, RPS24, VSNL1, PNO1, PUDP, PPIF, TOMM5, BCAS3, CNOT8, KMT2C, TNRC6B, UBE2N, PMPCA, METTL8, UBE2G2, ATP6V0B, LRRN3, PIM1, DHX32, SAR1A, ELK4, POLRMT, AKAP13, CBLB, MRPL14, AEN, MICB, SLC3A2, RPS14, TIMM21, B4GALT2, ACACB, ZACN, SLC20A1, GRB10, RESP18, APTX, ACAT2, SLC24A1, LST1, RCN1, ZNF195, LSS, RAB5C, ATF5, ATP5MK, PSMD11, PSMD2, NAA38, KIZ, HSPA1L, KCTD15, CREB3L4, RGPD3, GNL2, DDX6, FARP2, KYAT3, RBIS, ZNF345, ADRM1, DESI1, LIMA1, RPL9, EIF3E, WDR36, CDK19, LRRC59, NIP7, IFRD2, UBXN2A, NHP2, CCDC7, KIAA0232, SLC19A1, MOV10L1, CYBA, TSR1, OTUD6B, ISOC2, KLF6, ZDHHC16, WIPF1, DAPP1, SPEF2, ANKRD11, DUSP1, HMGCL, TMEM70, AIMP2, HAUS4, MRPS17, RXYLT1, ZNF614, RGL2, ITGAE, IL10RA, GEMIN6, CAMK2G, CACTIN, GPBP1L1, SLC27A5, UBAP2L, CARNMT1, DDX21, MAT2A, LRIG1, AP1S3, ICMT, KAT2B, ENPP2, IQCE, RERE, PDK2, CANT1, SLU7, CCDC14, ZNF638, RPL13A, TELO2, CLK4, HPS4, RRP12, TIMM10, IL13, UTP15, ABCD4, ALDH1L2, LRSAM1, NDUFB8, CTU2, STAG2, NOM1, FASN, ZNG1A, PMAIP1, ADD1, LRCH3, NAV1, RNFT1, MROH7, RPS7, POP7, JUP, THBS3, SIAE, TARS1, ARPC5L, SESN3, GNPNAT1, NOL12, MBP, MRPL39, KLF7, ALDOA, HOXA1, HMOX2, WDR77, CXCR1, POR, BID, GSTM2, ARL6IP1, RBM12, DFFB, FAR1, HRH3, NFYC, UFC1, SPATA7, ANKS3, MAD2L1BP, WASHC1, SUMF2, METTL22, PDCL3, ST3GAL3, PNPT1, ADAM15, SRRM3, NDEL1, NDUFAF8, DEF8, LETM1, HAUS7, B9D1, TMEM67, FILIP1L, GSPT1, GK5, NCOA7, HDAC5, AFMID, CASP9, KIAA0930, LAMTOR5, RSRP1, GBP1, RRP9, EIF3H, TOE1, LTV1, NFIX, ERMP1, ARMC6, PEX10, APLF, RLIG1, HCLS1, UTP14A, MAST4, NOP14, HMGN3, TRMT61A, MS4A4E, SLC7A1, SZT2, PAX6, LZTFL1, RPL32, TRANK1, TTLL12, TUBB4B, FAU, UNKL, ARHGDIA, MSTO1, ANKLE1, ECE2, CCT3, TAF13, NAA10, CASP1, OXNAD1, USP19, SMIM23, ABTB3, UBB, NOL10, PPRC1, RPS17, NUDT4, SRRT, RPL23A, PELI2, NOCT, MON1A, TEAD4, CREBRF, MTRR, KANSL1L, EEF1B2, TRIQK, TSLIG3A, PDIA5, PYCR1, WDR74, SLC5A6, PTCD1, COPS7B, ABHD4, N4BP2L2, TMEM147, CTPS1, ZC3H6, FAM120AOS, PRELID1, PFKP, PSPH, LARS1, G3BP1, MRTO4, FAM86B1, IARS1, ZNF383, SURF6, DCUN1D5, SFPQ, FASTKD1, IQCN, SACS, HSPA5, EEF1A1, PIK3R3, POLR1F, POLR2C, SIRAL1, SLCO4A1, RPL6, NOL6, OSBPL9, DEPTOR, TERT, CHEK2, SLC25A6, KLC4, ZFYVE26, SRSF3, RANGAP1, IRAG2, HM13, TMA7, TLR6, MTERF4, C1orf159, FBH1, NCBP2, DKC1, R3HDM2, RPL38, DNAJB1, YY1AP1, TMEM50A, TASOR2, ING4, SLC52A2, CTNND1, CTBP2, BICDL1, COPS6, CCDC137, PSME4, IRAK1, C1QTNF9B, DDX3Y, MED27, ZNF714, LDLR, BSCL2, SLC35A4, ARHGAP8, TRAF3, HYPK, ZNF610, VEGFA, PTGES3L-AARSD1, DNM1L, FBXO10, MATR3, GOLGA6L4, WARS1, ABCF2, GLRX2, RPL3, KLRC3, TMEM175, ISG20L2, FAM89B, ZER1, SCO1, SLC25A19, MYBPC2, SLC2A11, ELOA, PMS1, AGAP9, NDRG1, DZIP1, IQGAP3, RABGGTB, RPS4X, NKTR, RBM25, PGAM5, AK4, AURKAIP1, DNAJA1, CYTH2, GRPEL2, SMIM12, NFKBIL1, TIMM23, SMYD5, DCUN1D4, SRSF1, SNX11, DYRK1B, SRPK1, CRAMP1, NMD3, EIF3L, TMEM250, YKT6, C2orf76, EIF3B, CISD1, ACSL5, LMBR1L, C1orf56, RARS1, YPEL2, SNX7, NSFL1C, POLR1G, NOMO3, ATP1B3, WT1, RBM39, ENTR1, MCRIP2, CHID1, SLC35B1, POLR3E, PTPN7, SLC25A22, IKBKB, PLRG1, SLC25A25, SPATA13, ATAD3A, TSTD1, EXOSC3, SPOUT1, AMACR, TIMM44, KDM2B, CBS, SLC67A1, MANF, SELENOI, RPS18, TUBA1A, RPL7A, FGF14, SPEN, GTPBP4, HSPA1A, GCC2, SELE, DNAAF5, ASNS, CNDP2, HSPH1, C21orf58, MRPL20, AKAP8L, FUCA2, RRP7A, BCAT1, ATAD3B, FBXO27, FAM133B, GOSR2, WDR4, TMT1A, WDR19, NABP2, DIMT1, RNH1, HMGCS1, EBNA1BP2, BBS2, ZNF664, YPEL1, EIF2B3, U2AF1, METTL1, E2F6, POLR1A, SLC38A5, BZW2, POLR1E, PGM2L1, CASP8, RPL37A, ZNRD2, HACD3, TCERG1, PNPLA7, ARHGAP25, EFEMP2, GP1BB, NDUFAF6, SLC1A5, ABCA7, SETMAR, FUT4, SRSF2, CDC25A, TMEM14B, EPHA2, SPATA32, EXO1, ADAMTS17, TM9SF1, CFAP44, WDR35, RPS29, HAX1, RHD, STK32A, RPL37, NLN, NUMB, PIK3IP1, SDF2L1, ZNF846, PLGRKT, DORIP1, HNRNPH3, PES1, ARL5A, POLR1B, RPL10, IMPDH1, SLC16A1, DOLK, SLC25A44, TMEM177, RPLP0, SLC25A15, IRF9, HNRNPA1, NABP1, NAF1, SLC7A5, ALG13, FABP5, TMEM43, MYBBP1A, MRPS28, PTGES3, CIART, BNIP3L, NOP16, HSPA1B, CHCHD7, BTG2, TRAPPC3, POLR3H, COPS9, AAMP, SYNE2, SLC39A4, ERI2, UAP1, PCMTD1, ZCCHC7, DHX34, GLIPR1L1, CACNA1C, LY75-CD302, RGPD4, BOLA2, ZNF584, RPL35A, PA2G4, POLR2E, MANBA, IFI16, IL4R, IGLL5, CNTRL, PUS7, COA4, RPS13, ALDH1B1, KCNK1, DHCR7, CACYBP, DIS3L2, SMG5, NDUFC1, CDON, NPC1, AKAP1, ZMAT1, NSUN2, SRSF7, ARIH2, NME1, LAP3, PHF21A, PCBP4, MRPL42, TMEM59, YPEL5, MTO1, RPL10A, EXOSC8, HDHD5, CCNG2, ABRACL, MRPL36, RPL4, CLPTM1L, RPL31, L3MBTL2, SLC25A51, MICAL1, LSM7, TBL3, DTL, ACIN1, TMEM248, WDR45, CACNA2D2, IDI1, TWF1, GTPBP2, ZNF398, GNL3L, NR4A2, MRPL51, USP31, MTF2, MTFR1, MXD4, TCF3, PSMD1, TMX2, TMEM33, TIMM8B, SOCS4, KDM7A, TMEM50B, CSMD1, MORF4L2, CHAC1, SRP19, PSMG4, ZMPSTE24, SRPRB, MTHFD1L, SCARB1, SENP3, IST1, LRP8, SLC25A32, DDX39A, MRPL18, BUD31, MFSD11, MST1, ADAMTS13, HEATR3, UBP1, NPHP3, TIMCC, TNNT2, RPS10, PDSS1, NOL9, EZH1, COX15, DDX31, FAM162A, PSMD14, PLA2G6, HSPA6, CC2D2A, BEND5, YPEL3, EEF1D, UCHL3, WDR12, NANS, NOP2, EIF2S1, FASTKD4, FOSL1, MMACHC, NAA15, ATF7IP, SNX5, RAD51D, TFDP2, UMPS, PEA15, TNPO2, KLHL3, RAB37, ZDHHC13, CNIH4, GTF3C4, NDUFS1, SLC35F2, CCNC, GTPBP3, RABL6, HSPA4L, POLR3G, STIP1, NIPA2, RSKR, NDUFAF2, APOL1, CENPV, EVL, CRELD2, CCDC86, SYNE1, TSPAN31, PPP1R14B, ZNF451, SLC43A3, RPL13, CHKA, ZBTB20, NOC2L, RHBDF1, IDH3A, SIGIRR, PPP1R8, CARS1, DRC9, AURKB, GPD1L, ZNF331, SLC27A4, RANBP1, BMF, SRRM1, SUMO3, RPL7, RPL29, EI24, UPK3BL1, ICAM5, MYO15A, RIBC1, SLC12A2, SSNA1, KLHL42, IWS1, ZCWPW1, CYFIP1, WDR3, EEF1G, PPP2R2A, PATL1, BUD23, FAM53C, NCS1, PIGW, RBM28, DPYSL2, BTN3A3, TNFRSF14, CHRNA7, AMOT, KRT7, PDXK, KIAA0040, NOLC1, GATAD2A, NADK, SLC29A1, LSM10, GNL3, CYTH1, TULP3, EXOSC7, PTGES2, IPO4, LTBP4, BOP1, TDG, RPL22, DDB2, POLR1C, POP4, FAM3C, TIMM17A, LUC7L, ARR3, RBM17, BCS1L, INPP5D, EPC1, PIGA, CCNDBP1, RICTOR, ATOSA, POLR2I, DYNLL1, TIPRL, NT5C2, CNOT12, TUT7, CARF, AHSA1, MIEF1, SNRPF, TCP11L2, SNAP23, RPL36, DNAJC11, ZNF790, PLEKHG2, NF2, YDJC, DHX33, VAMP4, PHGDH, PDIA6, XPO5, MIF, RABEPK, RPS9, GRSF1, COA7, HOMER1, SRSF6, CASTOR1, GLCCI1, PRMT1, SMN1, RFC1, ERP29, EEF1E1, PTRH1, ABCC4, POLL, IFT172, FAM174C, FAM178B, METTL2B, HSPE1, LETMD1, PSME3, SLC25A10, BANF1, CNTFR, HSPA8, FMO4, TNS3, EIF4E, RCC1, NT5DC3, BTN3A2, SNRPG, LPAR6, RACK1, PSME2, RPL27A, RAD52, LSM2, TCOF1, IFIT5, TMEM237, NSMF, ENO3, RPL14, COLGALT1, MCM3, EXOSC2, WDR46, PAN2, USP30, RPP40, RNF138, FTSJ1, BYSL, NDUFB2, TMEM138, UQCRQ, SMIM14, NUS1, REPS2, MCTS1, PBX3, RUSF1, MRPS12, C22orf39, BZW1, PNPLA6, MED1, TNK2, COX7B, SAR1B, TLE2, AMPD3, SNRPA1, DLST, RPL17, RUVBL1, GGA2, EIF4A2, LDHA, ZPR1, WDR43, NCLN, BAG1, USP36, KLHL24, CCNB1IP1, RPS27A, DUS1L, TUBG2, PFDN6, CALCOCO1, NAA50, PSMA4, PREB, TIPE1, ATAD3C, STEAP3, NT5C3B, CIT, POMP, RPS23, TRABD2A, CSPG5, AOPEP, BLTP1, RGPD6, DNPEP, TRPV3, GRPEL1, YARS1, PDCD11, ECHDC1, CCM2, TTC27, NSL1, CRACR2A, BCCIP, SERF2, RPL7L1, CIAO1, CYBRD1, GPATCH4, RPL34, JTB, RPL23, METTL13, ISCA1, ZFC3H1, KLHDC2, MTMR4, FUS, RPUSD2, HNRNPD, TRIM39, PUM3, BCL6, RIOX2, ALDH1A2, KPNA1, UBE2D4, MRPL52, TMEM87A, GABARAPL1, TMEM64, CLUH, SNRPB, PSMA3, PKM, GALNT10, SHQ1, PWP2, TESK2, TOMM40, SMARCA2, PSMG3, ACP3, TMEM120B, CRYBG2, U2SURP, ZNF263, RDH10, PRDX4, PER2, RPL21, HBP1, SERP1, IQCH, USP46, SLC39A14, KDM6B, RPIA, CD164, BDH1, NSDHL, NR1H3, WBP1, DPH2, CMC1, UBE2J2, IPO11, CDK6, EIF4G1, CCDC124, SF1, DDX17, ETF1, ITPA, MIX23, RNASEH1, ITGB1BP1, AAGAB, NIPAL3, MX1, LAS1L, RNASET2, MAD1L1, SCRT2, EMG1, HYOU1, CYCS, SNRNP70, MPV17L2, MPV17L, CSF2RA, SLC17A9, TRMT6
